Gene lists read by software from the paper's tables and supplementary files (Rummagene). Names were converted to human gene symbols, whatever the organism studied; row order is not kept.

Genes (6): ACSM5 COL4A3 GAPDH HSPA6 MACC1 PIGC
Column: 13075_2021_Article_2625.nxml--Gene
Caption: protocol of the manufacture. The sequences for sh-DNMTs and sh-ACSM5 are shown in Table **4**  The primer sequences of RT-PCR and the sequences of shRNAsACSM5COL4A3HSPA6MACC1PIGCGAPDHDNMT1 shRNADNMT3A shRNADNMT3B shRNAACSM5 shRNA

Paper: PMC8482693
